Gene lists read by software from the paper's tables and supplementary files (Rummagene). Names were converted to human gene symbols, whatever the organism studied; row order is not kept.

Genes (9): ACAN, ADAMTS5, COL10A1, COL2A1, GAPDH, MMP13, RUNX2, SOX9, TGFBR1
Column: v1.xml-TABLE_1-Target_gene

Genes (2272): AADAT, AAMDC, ABCA1, ABCA13, ABCA5, ABCA8, ABCB10, ABCC3, ABCG2, ABHD17C, ABHD2, ABI3BP, ABL1, ABLIM1, ABTB2, ACADVL, ACAT1, ACBD7, ACKR3, ACKR4, ACO1, ACP2, ACSL4, ACTA2, ACTB, ADAM12, ADAMTS14, ADAMTS3, ADAMTS5, ADAMTS6, ADAMTS9, ADAMTSL1, ADAMTSL3, ADAR, ADAT2, ADGRA2, ADGRA3, ADGRF1, ADGRG6, ADGRL2, ADGRL4, ADH5, ADHFE1, ADIRF, ADISSP, ADM, ADORA2B, ADPGK, ADRB2, ADSS1, ADTRP, AFDN, AFF2, AFF3, AFG2A, AGAP1, AGBL5, AGPAT4, AGRN, AGTR1, AGTRAP, AHCYL2, AHI1, AHNAK, AHNAK2, AIFM2, AIG1, AK4, AK5, AKAP12, AKR1B1, AKR1C1, AKR1C2, AKR1C3, ALDH3A1, ALDH3A2, ALDH7A1, ALDH9A1, ALDOA, ALDOC, ALG10, ALYREF, AMACR, AMIGO2, AMOT, AMPD3, ANG, ANGPTL1, ANGPTL2, ANGPTL5, ANK2, ANKRD13A, ANKRD42, ANKRD44, ANKRD50, ANKZF1, ANLN, ANPEP, ANTXR1, ANTXR2, ANXA10, ANXA3, ANXA4, AOX1, AP1M1, AP1S3, APOBEC3B, APOBEC3C, APOL2, APOL3, APPL2, ARFIP2, ARHGAP1, ARHGAP11A, ARHGAP11B, ARHGAP18, ARHGAP19, ARHGAP20, ARHGAP26, ARHGAP29, ARHGAP31, ARHGAP6, ARHGDIA, ARHGDIB, ARHGEF10, ARHGEF28, ARHGEF6, ARID3A, ARL6IP1, ARL6IP6, ARNT, ARPC1A, ARPP19, ARRDC2, ARRDC3, ARSA, ARSK, AS3MT, ASAP2, ASCC3, ASF1A, ASF1B, ASPM, ASPN, ASS1, ATAD2, ATAD5, ATF4, ATG13, ATG4D, ATOH8, ATOSB, ATP11C, ATP13A3, ATP23, ATP2B1, ATP6V0B, ATP8B1, ATP9A, AURKA, AURKB, AUTS2, AVPI1, AXL, AZI2, AZIN2, B3GALNT1, B3GNT2, B4GALT1, BACE1, BAG1, BAG5, BAIAP2L1, BANF1, BARD1, BAX, BAZ2B, BBOF1, BCAR3, BCAT1, BCKDHA, BCL2A1, BCL3, BCS1L, BDKRB1, BDKRB2, BDNF, BEND6, BEST1, BHLHE40, BHLHE41, BICC1, BID, BIRC2, BIRC3, BIRC5, BLM, BLOC1S2, BLVRA, BLVRB, BMAL1, BMP2, BMP4, BMP5, BMP6, BMPR1B, BNC2, BNIP3, BNIP3L, BRCA1, BRCA2, BRINP1, BRIP1, BSDC1, BST1, BTG3, BTN2A1, BTN3A2, BTN3A3, BUB1, BUB1B, BZW2, C12orf57, C12orf75, C17orf67, C18orf32, C18orf54, C1GALT1C1, C1QL1, C1QTNF1, C1R, C1RL, C1S, C1orf21, C2CD5, C3, C4orf46, C5, C5orf34, C5orf46, C8orf33, C8orf88, CA12, CA5B, CA9, CABCOCO1, CABLES1, CABYR, CACHD1, CACNA1A, CACYBP, CADM1, CALHM5, CALM3, CALML4, CAMK2D, CAMKMT, CAPG, CAPN2, CAPN3, CAPS, CARD6, CASK, CASP2, CASP3, CASP4, CASP6, CASP8AP2, CAST, CAT, CAV1, CAV2, CAVIN1, CAVIN2, CBFB, CBX1, CBX5, CCBE1, CCDC112, CCDC14, CCDC15, CCDC169, CCDC169-SOHLH2, CCDC18, CCDC190, CCDC34, CCDC68, CCDC80, CCDC88A, CCKAR, CCL2, CCL20, CCL5, CCL7, CCN2, CCNA2, CCNB1, CCNB2, CCND3, CCNE2, CCNF, CCNG1, CCP110, CCPG1, CCRL2, CD180, CD274, CD38, CD55, CD82, CD9, CD96, CDA, CDC20, CDC25A, CDC25B, CDC25C, CDC42EP2, CDC42EP3, CDC42EP4, CDC45, CDC50B, CDC6, CDC7, CDCA2, CDCA3, CDCA4, CDCA5, CDCA7L, CDCA8, CDCP1, CDH11, CDH13, CDH19, CDIN1, CDK1, CDK15, CDK17, CDK2, CDK4, CDK5RAP2, CDKL1, CDKN2A, CDKN2C, CDKN3, CEMIP, CENPA, CENPE, CENPF, CENPH, CENPI, CENPK, CENPL, CENPM, CENPN, CENPO, CENPP, CENPQ, CENPU, CENPW, CEP128, CEP15, CEP152, CEP44, CEP55, CEP57L1, CEP78, CEP85, CEP89, CEP97, CERS6, CFAP299, CFAP58, CFAP69, CFAP96, CFB, CFH, CFI, CFLAR, CHAC2, CHAF1A, CHAF1B, CHEK1, CHI3L2, CHKB, CHL1, CHMP1B, CHMP5, CHPF, CHPF2, CHRFAM7A, CHRNA5, CHST11, CHST3, CIAO2B, CILK1, CIP2A, CIT, CKAP2, CKAP2L, CKAP5, CKB, CKS2, CLCF1, CLDN1, CLDN11, CLDN12, CLDND1, CLEC2B, CLIC3, CLIC4, CLN6, CLSPN, CMBL, CMIP, CMKLR1, CMKLR2, CMPK2, CMSS1, CNN2, CNOT8, CNPPD1, CNTLN, CNTN3, CNTNAP3B, CNTRL, COA1, COBLL1, COL14A1, COL3A1, COL6A3, COMMD4, COPS3, COPZ2, COQ10B, COX15, COXFA4L2, COXFA4L3, CP, CPA4, CPEB4, CPED1, CPNE2, CPNE3, CREG1, CRELD1, CRELD2, CREM, CRIP2, CRISPLD1, CROT, CS, CSE1L, CSF2, CSF3, CSGALNACT1, CSGALNACT2, CSNK1E, CSPG4, CSRNP1, CTDSPL, CTH, CTHRC1, CTPS2, CTSS, CUL4B, CUL7, CXCL1, CXCL12, CXCL16, CXCL2, CXCL3, CXCL5, CXCL6, CXCL8, CXXC5, CYB5A, CYB5R2, CYGB, CYP1A1, CYP24A1, CYP27A1, CYP2U1, CYP39A1, CYTH3, CYTL1, DAAM1, DAB2, DAB2IP, DACT1, DAPK1, DAW1, DBF4, DBF4B, DCAF17, DCAKD, DCBLD2, DCK, DCLK2, DCLRE1A, DCLRE1B, DCN, DCTN3, DCTPP1, DDAH1, DDAH2, DDB2, DDIAS, DDIT4, DDIT4L, DDX11, DDX39A, DDX60, DDX60L, DENND2C, DENND5A, DEPDC1, DEPDC1B, DEPDC4, DGAT2, DGKA, DGKD, DGKH, DHCR24, DHCR7, DHFR, DHRS7, DHX58, DIAPH1, DIAPH3, DIO2, DIXDC1, DKK1, DLC1, DLG4, DLGAP5, DLX6, DMC1, DMD, DNA2, DNAI3, DNAJB11, DNAJB9, DNAJC1, DNAJC3, DNAJC9, DNER, DNM1, DNMT1, DNPH1, DOCK4, DOCK8, DOK1, DOK6, DOP1A, DOP1B, DPY19L2, DPYD, DRAM1, DRAP1, DSE, DSN1, DTL, DTWD1, DTX3L, DTYMK, DUSP1, DUSP14, DUSP16, DUSP4, DUSP5, DUSP6, DUT, DYRK1B, DZIP3, E2F1, E2F5, E2F7, E2F8, EBF1, EBPL, ECE1, ECT2, EDA2R, EDEM1, EDEM3, EDN1, EDNRA, EEA1, EEF2K, EEIG2, EFEMP1, EFNA5, EFNB2, EGFR, EGLN1, EHD4, EHF, EIF1AX, EIF2AK2, EIF2AK3, EIF2AK4, EIF2B1, ELAC2, ELMO1, ELN, ELOVL6, ELOVL7, EMB, EML1, EML4, ENDOD1, ENOSF1, ENPP1, ENPP2, ENTPD3, ENTPD4, EPAS1, EPB41L2, EPB41L3, EPB41L4A, EPB41L5, EPG5, EPGN, EPHA5, EPHB2, EPHX1, EPS8, EPSTI1, ERAP1, ERBIN, ERCC6L, EREG, ERFE, ERG, ERI1, ERI2, ERLEC1, ERLIN2, ERN1, ERO1A, ERO1B, ERP44, ESCO2, ESYT1, ETFDH, ETV1, EVA1C, EXO1, EXOSC2, EXOSC8, EXPH5, EXTL2, EZR, F2R, F2RL1, F2RL2, F3, FAABTP, FABP5, FADS1, FADS3, FAF1, FAM107A, FAM107B, FAM110B, FAM111A, FAM111B, FAM117B, FAM13B, FAM162A, FAM167A, FAM171B, FAM174A, FANCA, FANCB, FANCD2, FANCI, FANK1, FAR1, FARSB, FAS, FAT4, FAXC, FBL, FBN2, FBXL2, FBXL20, FBXL5, FBXL7, FBXO17, FBXO22, FBXO3, FBXO43, FBXO5, FCGR2A, FEN1, FGF13, FGF2, FGF5, FGF7, FGFR2, FGL2, FHIP1A, FICD, FIGN, FIGNL1, FIP1L1, FIRRM, FKBP11, FKBP14, FKBP2, FKBP5, FLOT1, FLRT2, FLVCR2, FMO4, FN3KRP, FNBP1L, FNDC3B, FNIP2, FOXM1, FPGT, FPGT-TNNI3K, FRMD4B, FRMD5, FSCN1, FSTL1, FUS, FYCO1, FYN, FYRD1, FZD4, G0S2, GABARAPL1, GABARAPL2, GAD1, GADD45A, GALM, GALNT1, GALNT10, GALNT15, GALNT3, GALNT6, GALNT7, GAREM1, GAS2L3, GAS6, GBE1, GBP1, GBP2, GBP5, GCH1, GCNT1, GDF5, GDI1, GEN1, GET1, GFPT1, GFPT2, GGCT, GGT5, GINS1, GINS2, GINS3, GINS4, GJA1, GJC1, GK, GLCCI1, GLIPR1, GLIS3, GLS, GLT8D2, GLUL, GLYATL2, GMNN, GMPPA, GNB4, GNG11, GNG2, GNPAT, GOLGA8A, GOLGA8B, GOLGA8K, GOLGB1, GPAM, GPAT3, GPC6, GPHN, GPM6B, GPR108, GPR161, GPR19, GPR3, GPR85, GPRC5A, GPSM2, GPX7, GRAMD1A, GRAMD1C, GRB14, GREM1, GRIA3, GRIN2A, GRINA, GRN, GSAP, GSDME, GSN, GSTA4, GSTCD, GSTM2, GSTO1, GTF2H2, GTF3A, GTPBP2, GTSE1, GUCY1B1, GYG1, GYPC, GYS1, GZF1, H1-1, H1-2, H1-3, H1-4, H1-5, H2AC11, H2AC12, H2AC13, H2AC14, H2AC15, H2AC16, H2AC17, H2AC21, H2AC4, H2AC8, H2AX, H2AZ1, H2AZ2, H2BC11, H2BC12, H2BC13, H2BC14, H2BC17, H2BC18, H2BC3, H2BC5, H2BC9, H3C1, H3C10, H3C11, H3C13, H3C15, H3C2, H3C3, H3C4, H3C7, H3C8, H4C1, H4C11, H4C12, H4C13, H4C14, H4C15, H4C2, H4C3, H4C4, H4C5, H4C8, H4C9, H6PD, HACD2, HACD4, HADH, HAPLN1, HASPIN, HAUS6, HBEGF, HBP1, HCAR1, HCFC2, HDX, HEATR1, HEBP1, HELLS, HELZ2, HERC3, HERC5, HERC6, HES1, HGF, HHIP, HIBCH, HJURP, HK2, HLA-A, HLA-B, HLA-C, HLA-E, HLA-F, HLA-G, HLTF, HM13, HMGB2, HMGB3, HMGN2, HMMR, HNRNPA0, HNRNPA3, HOMER2, HOXA2, HPD, HPSE, HSD11B1, HSD17B2, HSDL2, HSPA13, HSPA14, HSPA2, HSPA4L, HSPB1, HSPB6, HSPB8, HTATIP2, HYLS1, HYOU1, ICA1L, ICAM1, ICMT, ID2, ID3, IDO1, IER3, IFI27, IFI35, IFI44, IFI44L, IFI6, IFIH1, IFIT1, IFIT2, IFIT3, IFIT5, IFITM1, IFITM3, IFNAR2, IFRD1, IGF1, IGF2BP3, IGF2R, IGFBP1, IGFBP4, IGFBP5, IGSF8, IKZF2, IL11, IL16, IL17RD, IL18R1, IL1A, IL1B, IL1R1, IL1RN, IL23A, IL31RA, IL32, IL33, IL33R, IL36B, IL4R, IL6, IL7R, ILF3, IMPDH2, INCENP, INHBA, INIP, INSIG1, INSIG2, INTS7, IPO11, IPO9, IQGAP3, IRAK1, IRAK1BP1, IRAK2, IRAK3, IRF1, IRF7, IRF9, ISG15, ISG20, ITGA10, ITGA2, ITGA4, ITGA6, ITGB3BP, ITGB8, ITGBL1, ITPK1, ITPR1, ITPR2, ITPR3, ITPRIP, ITPRIPL2, JADE1, JADE2, JAKMIP2, JAM2, JARID2, JCHAIN, JPT1, JUNB, JUND, JUP, KANK1, KANSL1L, KAT2B, KAZALD1, KCNB1, KCNIP3, KCNJ15, KCNJ2, KCNK1, KCNK2, KCNN4, KCNQ5, KCTD4, KDM1B, KDM3A, KDM5B, KDM6B, KDM7A, KHDRBS3, KIAA0586, KIAA1549L, KIAA2013, KIF11, KIF14, KIF15, KIF18A, KIF18B, KIF20A, KIF20B, KIF22, KIF23, KIF24, KIF2C, KIF4A, KIFC1, KIRREL1, KITLG, KLF2, KLF6, KLHL2, KLHL24, KLHL5, KMT5A, KNL1, KNSTRN, KNTC1, KRT19, KRT23, KRT7, KRT81, KRTAP21-3, KSR1, KYNU, LACC1, LAMA1, LAMA3, LAMA4, LAMB1, LAMB3, LAMC2, LANCL1, LAPTM5, LBH, LBR, LCN2, LDB2, LGALS8, LGMN, LIF, LIG1, LIMA1, LIMK1, LIN9, LIPN, LMLN, LMNA, LMNB1, LMNB2, LMO7, LNPK, LNX1, LOXL1, LOXL3, LPAR3, LPCAT4, LPIN1, LPXN, LRIG1, LRIG3, LRP12, LRP8, LRR1, LRRC17, LRRC40, LRRCC1, LRRN1, LRRN3, LRRTM2, LSAMP, LSM4, LSM5, LTBP2, LURAP1L, LXN, LY6E, LY6K, LYN, LYPD1, LYPD3, LYRM7, MAD2L1, MAF, MAFF, MAFK, MAGED2, MAGED4, MAGED4B, MAGEH1, MALL, MALSU1, MALT1, MAML2, MAMLD1, MAN1A1, MANEA, MANF, MAP2, MAP2K1, MAP2K3, MAP3K13, MAP3K7CL, MAP3K8, MAP4K4, MAPKAPK3, MAPRE2, MAST4, MAT2A, MATN2, MBNL3, MBOAT1, MBOAT2, MCM10, MCM2, MCM3, MCM4, MCM5, MCM6, MCM7, MCM8, MCTP2, MCU, MCUB, ME3, MED20, MEDAG, MEF2D, MEGF9, MEIS1, MELK, MEST, METRNL, MFAP2, MFAP5, MFF, MFSD2A, MGLL, MGME1, MGST1, MICA, MID1, MIER2, MIF, MILR1, MIOS, MIS18A, MIS18BP1, MKI67, MLKL, MLLT11, MLLT3, MMACHC, MMD, MME, MMP1, MMP10, MMP12, MMP13, MMP14, MMP3, MMS22L, MND1, MNS1, MOK, MORC4, MOSPD2, MPC2, MPHOSPH6, MPHOSPH9, MPZL1, MR1, MRAP2, MRE11, MRPL24, MRPS24, MSC, MSH2, MSRB3, MT1A, MT1B, MT1E, MT1F, MT1G, MT1H, MT1M, MT1X, MT2A, MTBP, MTFR2, MTHFD1, MTHFD2L, MTMR11, MTMR12, MTRFR, MTSS2, MUC13, MX1, MX2, MXD1, MXI1, MYBL2, MYDGF, MYL9, MYLK, MYO19, MYO1D, MYO1E, MYOF, MYPN, MYRIP, NAA15, NAB1, NAGA, NALCN, NALF1, NAMPT, NAP1L4, NAPEPLD, NARS2, NCALD, NCAM1, NCAPD2, NCAPG, NCAPG2, NCAPH, NCAPH2, NCOA7, NDC1, NDC80, NDE1, NDNF, NDRG1, NDRG3, NDUFAF6, NDUFAF8, NDUFC1, NDUFV2, NECTIN1, NECTIN2, NEFM, NEIL3, NEK2, NEMP1, NET1, NETO2, NEU1, NF2, NFASC, NFIL3, NFIX, NFKB1, NFKB2, NFKBIA, NFKBIZ, NGEF, NHERF2, NHLRC3, NHSL1, NIBAN1, NID2, NIM1K, NIN, NIPAL3, NKX3-1, NLN, NME4, NMT2, NNT, NOS1, NOVA1, NPR3, NPTX2, NQO1, NQO2, NR1D1, NR1H2, NR2F1, NR3C2, NR4A1, NR4A2, NR4A3, NREP, NRG1, NRM, NRP2, NSD2, NSMCE4A, NT5DC3, NTAN1, NTF3, NTM, NTN1, NTN4, NTNG1, NTRK2, NUAK2, NUBPL, NUCKS1, NUDCD3, NUDT21, NUDT6, NUF2, NUP107, NUP155, NUP160, NUP188, NUP43, NUP85, NUP93, NUSAP1, NXPE3, OAS1, OAS2, OAS3, OASL, OBI1, ODAD2, OGFRL1, OGG1, OGN, OIP5, OLFM1, OLFML2B, OLFML3, OMD, OR5B21, ORAI3, ORC1, ORC6, OSBPL1A, OSBPL2, OSBPL3, OSBPL6, OSGEPL1, OSMR, OSR1, OSTC, OSTM1, OTUD3, P2RX4, P2RY6, P3H1, P3H2, P3H4, P4HA1, P4HA2, P4HA3, P4HB, PABPC1, PABPC4, PAFAH1B3, PAK1, PALLD, PALM2AKAP2, PALMD, PALS1, PAM, PANX1, PAPPA, PAQR5, PARD3B, PARM1, PARP1, PARP12, PARP14, PARP2, PARP9, PAWR, PBK, PBX1, PCBP3, PCBP4, PCDH18, PCED1A, PCLAF, PCNA, PCOLCE2, PCSK7, PDCD1LG2, PDE1A, PDE1C, PDE3B, PDE4B, PDE4D, PDE4DIP, PDE5A, PDE7B, PDE8A, PDGFRA, PDGFRL, PDIA4, PDIA6, PDK1, PDK3, PDK4, PDLIM1, PDLIM2, PDLIM4, PDPN, PDSS1, PDZRN3, PEA15, PEAR1, PEBP1, PECR, PEDS1, PELO, PER2, PER3, PERP, PEX3, PF4V1, PFAS, PFKFB3, PFKFB4, PFKL, PFKP, PGAP1, PGF, PGK1, PGM1, PGM2L1, PGM3, PHF1, PHF11, PHF12, PHF19, PHLDA2, PHTF2, PI3, PID1, PIEZO2, PIGV, PIK3C3, PIK3CD, PILRA, PIM2, PINK1, PITHD1, PLA2G12A, PLA2G15, PLA2G4A, PLA2G7, PLAT, PLAUR, PLCB4, PLCD1, PLCD3, PLCE1, PLCL2, PLD1, PLEC, PLEKHA2, PLEKHA3, PLEKHG4, PLK1, PLK2, PLK3, PLK4, PLOD1, PLOD2, PLPP4, PLPP5, PLPPR2, PLSCR1, PLSCR2, PLXNA2, PLXNA4, PM20D2, PMCH, PMEPA1, PMP22, PNPLA2, PNPLA3, PNPLA8, PNRC1, POC1A, PODXL, POFUT3, POFUT4, POLA1, POLA2, POLD3, POLE, POLE2, POLE3, POLH, POLQ, POLR1E, POLR1F, POLR2L, POLR3D, POP5, PORCN, POSTN, POU2F2, PPA1, PPARD, PPARG, PPARGC1A, PPFIBP1, PPIH, PPIL1, PPP1CC, PPP1R12A, PPP1R15A, PPP2R2B, PPP3CC, PPP4R4, PRADC1, PRC1, PRDM1, PRDM8, PRELP, PREX1, PRG4, PRIM1, PRIM2, PRIMPOL, PRKACA, PRKACB, PRKCA, PRKD3, PRKDC, PRKG1, PRLR, PRPS1, PRPS2, PRR11, PRR16, PRRG4, PRRX1, PRSS12, PRSS23, PRSS3, PRTFDC1, PSIP1, PSMA6, PSMC3IP, PSME1, PSME2, PSRC1, PTCH1, PTER, PTGES, PTGR3, PTGS1, PTGS2, PTHLH, PTMS, PTN, PTOV1, PTPN12, PTPN13, PTPN22, PTPN9, PTPRE, PTPRG, PVR, PXMP2, PXMP4, PXYLP1, PYCARD, PYGL, QDPR, QPCT, QPCTL, QSOX1, RAB13, RAB15, RAB27B, RAB30, RAB38, RAB42, RAB4B, RAB7B, RABGGTA, RACGAP1, RAD18, RAD21, RAD51, RAD51AP1, RAD51C, RAD54B, RAD54L, RADX, RAI14, RALGPS2, RAN, RANBP1, RANGAP1, RAP1GAP2, RAP1GDS1, RAP2B, RARRES1, RASA1, RASA2, RASD1, RASD2, RASL11A, RASSF8, RASSF9, RAVER2, RB1CC1, RBBP8, RBL1, RBM14, RBM14-RBM4, RCAN1, RCAN2, RCAN3, RCC2, RCN3, RCOR3, RDH10, RDH11, RDH13, RDH5, REL, RELB, RFC1, RFC2, RFC3, RFC4, RFC5, RFLNB, RFWD3, RFX3, RGCC, RGS2, RGS20, RGS4, RHNO1, RHOBTB1, RHOBTB2, RHOJ, RIGI, RILPL2, RIPK2, RIPK4, RIPOR2, RMI1, RMI2, RNASEH2A, RND3, RNF115, RNF122, RNF128, RNF13, RNF144B, RNF145, RNF182, RNF19B, RNH1, ROR1, RORA, ROS1, RPA1, RPA3, RPGR, RPL39L, RPP30, RPP40, RPS27L, RRAD, RRAGC, RRAS2, RRM1, RRM2, RRM2B, RRP1B, RSAD2, RSPO2, RSPO3, RTKN2, RTP4, RTTN, RUMY1, RUMY2, RUMY3, RUMY4, RUNX1, RUNX2, RUNX3, RUSF1, RWDD2A, RXFP1, S100A10, S100A4, S100B, S1PR1, SACK1D, SACK1G, SAE1, SALL1, SAMD5, SAMD8, SAMD9, SAMD9L, SAMHD1, SAMTOR, SANBR, SAP30, SARAF, SASS6, SAT1, SATB2, SCAMP2, SCARA3, SCARB1, SCD, SCFD2, SCLT1, SCN1B, SCN2A, SCN3A, SCX, SDC1, SDC2, SDC3, SDHA, SDHAF3, SEC11C, SEC14L2, SEC23B, SEC24A, SEC61G, SELENBP1, SELENOK, SELENOM, SELENON, SELENOP, SELENOS, SELENOW, SEMA3A, SEMA3C, SEMA3E, SEMA4C, SEMA6D, SEMA7A, SEPHS1, SERAC1, SERINC5, SERP1, SERPINA1, SERPINA9, SERPINB2, SERPINB7, SERPINB8, SERPINE2, SERPING1, SERTAD2, SERTAD4, SESN1, SESN3, SETBP1, SETDB2, SFN, SFR1, SFRP1, SFRP2, SFRP4, SGIP1, SGK1, SGMS2, SGO1, SGO2, SH2D4A, SH3BP2, SH3KBP1, SH3PXD2A, SH3PXD2B, SH3RF1, SH3TC2, SHANK2, SHCBP1, SHFL, SHISA2, SHMT2, SHOX2, SHROOM3, SIGMAR1, SIK2, SIK3, SINHCAF, SIRPA, SIRT2, SIX1, SKA1, SKA2, SKA3, SKIL, SKP2, SLAMF9, SLC10A7, SLC11A2, SLC14A1, SLC16A1, SLC16A3, SLC16A4, SLC16A6, SLC16A7, SLC16A9, SLC18B1, SLC19A1, SLC19A2, SLC19A3, SLC1A1, SLC1A3, SLC22A23, SLC22A4, SLC25A19, SLC25A24, SLC25A28, SLC25A35, SLC25A37, SLC25A40, SLC25A5, SLC26A4, SLC29A1, SLC29A3, SLC2A1, SLC2A12, SLC2A13, SLC2A14, SLC2A3, SLC2A4RG, SLC2A5, SLC30A1, SLC30A4, SLC33A1, SLC35A1, SLC35H1, SLC38A1, SLC38A2, SLC38A5, SLC38A6, SLC39A10, SLC39A14, SLC39A7, SLC39A8, SLC3A2, SLC41A2, SLC43A3, SLC44A2, SLC47A1, SLC48A1, SLC4A4, SLC6A15, SLC6A6, SLC6A9, SLC7A11, SLC7A14, SLC7A2, SLC7A5, SLC7A7, SLC7A8, SLC8A1, SLC9A9, SLC9B2, SLCO4A1, SLF1, SLF2, SLFN13, SLFN5, SLIT2, SLPI, SLX4IP, SMAD3, SMAD7, SMAD9, SMAGP, SMARCD2, SMC1A, SMC2, SMC4, SMC6, SMOC1, SMOX, SMPDL3A, SMS, SMYD3, SNAI1, SNAI2, SNAPC1, SNRPA, SNRPE, SNTB1, SNX33, SNX5, SNX7, SOD2, SORD, SORL1, SOX4, SOX5, SOX6, SP100, SP110, SPAG4, SPAG5, SPATA18, SPATA7, SPATS2L, SPC24, SPC25, SPDL1, SPIN4, SPRY1, SPRY3, SPSB1, SPTLC3, SQOR, SQSTM1, SRA1, SRD5A3, SREBF1, SRFBP1, SRGN, SRI, SRP54, SRP9, SRPX, SRPX2, SRR, SRSF7, SSBP2, SSH1, SSH2, SSR4, SSX2IP, ST3GAL1, ST3GAL4, ST6GALNAC4, ST8SIA1, STARD10, STARD13, STARD4, STAT1, STAT2, STAT4, STC1, STC2, STEAP1, STEAP2, STIL, STIM2, STING1, STK17B, STMN1, STMN3, STN1, STOM, STPG1, STX11, STXBP5, STXBP6, SUCLG1, SUCO, SULF1, SUPT16H, SUSD1, SUSD4, SUSD6, SUV39H1, SUV39H2, SVIL, SVIP, SYNC, SYNE2, SYNJ1, SYNM, SYNPO, SYPL1, SYT14, SYVN1, TACC1, TACC3, TAF9B, TAGLN, TANC1, TAP1, TAPBP, TBC1D2, TBC1D2B, TBC1D3L, TBCD, TBX2, TBX3, TC2N, TCEA3, TCEAL9, TCEANC2, TCF12, TCF19, TCP11L2, TEF, TENM3, TENT5A, TENT5C, TET1, TFDP1, TFPI, TFPI2, TFRC, TGFB2, TGFBR1, TGFBR2, TGFBR3, TGIF1, TGM2, THOC3, THSD1, THSD4, THY1, TIAM1, TIAM2, TIFA, TIMELESS, TIMM8A, TIMP3, TIPARP, TIPIN, TJP2, TK1, TLCD1, TLE3, TLN2, TLR2, TLR5, TM4SF18, TM7SF3, TMED1, TMED3, TMED5, TMEM106C, TMEM107, TMEM109, TMEM131L, TMEM14A, TMEM158, TMEM165, TMEM184B, TMEM205, TMEM208, TMEM26, TMEM39A, TMEM41B, TMEM45A, TMEM53, TMEM87A, TMEM91, TMEM97, TMPO, TMSB15A, TMSB4X, TMT1A, TMX4, TNC, TNFAIP2, TNFAIP3, TNFAIP6, TNFAIP8, TNFRSF11B, TNFRSF19, TNFRSF1B, TNFRSF21, TNFSF13B, TNFSF15, TNIP1, TNIP3, TNPO3, TNS2, TNS4, TOM1, TOP2A, TOPBP1, TOX, TP53, TP53I3, TP53INP1, TPCN1, TPD52L1, TPI1, TPK1, TPRA1, TPST1, TPX2, TRAF1, TRAF3IP2, TRAIP, TRAK1, TRAM2, TRANK1, TRERF1, TRIB1, TRIB2, TRIM24, TRIM52, TRIM59, TRIOBP, TRIP13, TRMU, TRPA1, TRPC1, TRPV4, TSEN2, TSKU, TSN, TSPAN31, TSPAN4, TSPAN5, TSPYL2, TTC39C, TTF2, TTK, TTLL4, TTN, TTPAL, TUBB2A, TUBB3, TUBB6, TUBGCP4, TUT7, TVP23B, TVP23C, TXNDC16, TYMS, TYRO3, UACA, UBA7, UBE2E3, UBE2L6, UBE2T, UBR7, UCHL5, UCP2, UGDH, UHRF1, ULBP2, ULK1, UNC93B1, UNG, USP1, USP12, USP18, USP40, USP53, UST, UTRN, UXS1, VANGL1, VAT1, VCAN, VCL, VDR, VEGFA, VEGFC, VEPH1, VGLL3, VIM, VLDLR, VPS13A, VPS36, VRK1, VSTM4, WBP2, WDHD1, WDR41, WDR45, WDR5, WDR54, WDR76, WEE1, WFDC10B, WIPI1, WNT5A, WTAP, XAF1, XBP1, XPNPEP3, XRCC2, XRCC3, XRCC4, YEATS4, YIF1A, YIPF3, YPEL3, YRDC, YWHAH, ZBTB2, ZBTB21, ZBTB38, ZC2HC1A, ZC3H12A, ZC3H12C, ZDBF2, ZDHHC13, ZEB2, ZFP36, ZFP36L2, ZFYVE21, ZFYVE27, ZGRF1, ZHX1, ZMAT3, ZNF184, ZNF185, ZNF267, ZNF365, ZNF367, ZNF483, ZNF486, ZNF492, ZNF670, ZNF680, ZNF682, ZNF697, ZNF730, ZNF823, ZNF827, ZNF85, ZNFX1, ZSWIM5, ZWILCH, ZWINT
Column: DataSheet1.xlsx-IL1β-responsive_genes-Gene_Symbol

Genes (856): AADAT, ABCA1, ABCA8, ABCB10, ABCC3, ABCG2, ABHD17C, ABHD2, ABI3BP, ACKR3, ADAMTS14, ADAMTS5, ADAMTS6, ADGRL2, ADHFE1, ADRB2, ADSS1, AFF3, AFG2A, AHCYL2, AHI1, AKR1C1, AKR1C2, ALDOC, ALG10, ALYREF, ANGPTL1, ANKRD13A, ANKRD42, ANLN, ANTXR1, ANXA3, AP1S3, APOBEC3B, ARHGAP11A, ARHGAP11B, ARHGAP18, ARHGAP19, ARHGAP29, ARHGDIA, ARL6IP6, AS3MT, ASCC3, ASF1B, ASPM, ATAD2, ATAD5, ATP23, ATP8B1, AURKB, AVPI1, AZIN2, BAG1, BARD1, BDKRB2, BDNF, BHLHE41, BICC1, BID, BIRC3, BIRC5, BLM, BMP4, BMP6, BRCA1, BRCA2, BRIP1, BTN3A2, BTN3A3, BUB1, BUB1B, C12orf57, C18orf54, C4orf46, C5orf34, C5orf46, CA5B, CA9, CABLES1, CACYBP, CALM3, CASP2, CASP3, CASP8AP2, CAT, CAV1, CAV2, CCBE1, CCDC112, CCDC14, CCDC15, CCDC34, CCDC68, CCDC88A, CCL2, CCL5, CCNA2, CCNB2, CCNE2, CCNF, CCP110, CD180, CD274, CD38, CD55, CD96, CDC25A, CDC25B, CDC25C, CDC42EP3, CDC45, CDC6, CDC7, CDCA3, CDCA4, CDCA5, CDCA7L, CDCA8, CDH19, CDK1, CDK17, CDK2, CDK4, CDK5RAP2, CDKL1, CDKN2A, CDKN2C, CDKN3, CEMIP, CENPA, CENPE, CENPF, CENPH, CENPI, CENPK, CENPL, CENPM, CENPN, CENPO, CENPP, CENPQ, CENPU, CENPW, CEP128, CEP152, CEP55, CEP57L1, CEP78, CEP85, CERS6, CHAC2, CHAF1A, CHAF1B, CHEK1, CHI3L2, CHMP1B, CHRNA5, CIP2A, CIT, CKAP2, CKAP2L, CKS2, CLCF1, CLDN1, CLDN11, CLEC2B, CLN6, CLSPN, CMIP, CMKLR1, CMKLR2, CMPK2, CNN2, CNTLN, COBLL1, COXFA4L2, CPA4, CPED1, CREG1, CREM, CSE1L, CSF2, CSF3, CSGALNACT1, CSGALNACT2, CSPG4, CTH, CUL4B, CXCL12, CYB5A, CYB5R2, CYGB, CYP24A1, CYTH3, DACT1, DBF4, DCK, DCLRE1A, DCLRE1B, DCTPP1, DDAH1, DDIAS, DDX11, DDX60, DDX60L, DEPDC1, DEPDC1B, DGKH, DHFR, DIAPH3, DIO2, DKK1, DLG4, DLGAP5, DLX6, DMC1, DNA2, DNAJB9, DNAJC9, DNER, DNMT1, DOCK4, DPY19L2, DRAM1, DSN1, DTL, DTYMK, DUSP4, DUT, E2F1, E2F7, E2F8, ECT2, EDA2R, EDN1, EDNRA, EEA1, ELMO1, ELOVL6, ENOSF1, ENPP2, ENTPD3, EPAS1, EPB41L3, EPG5, EPHX1, EPSTI1, EREG, ERFE, ERG, ERI1, ERI2, ERO1B, ESCO2, EVA1C, EXO1, EXOSC8, F3, FABP5, FAF1, FAM111A, FAM111B, FANCA, FANCB, FANCD2, FANCI, FANK1, FARSB, FAS, FBL, FBN2, FBXO43, FBXO5, FEN1, FGF5, FGF7, FHIP1A, FIGNL1, FIRRM, FKBP5, FLRT2, FN3KRP, FNIP2, FOXM1, GABARAPL1, GABARAPL2, GADD45A, GALNT1, GALNT15, GAS2L3, GBP1, GBP2, GBP5, GEN1, GGCT, GINS1, GINS2, GINS3, GJC1, GK, GLIS3, GLYATL2, GMNN, GNB4, GNG11, GPAM, GPAT3, GPR161, GPR19, GPSM2, GRB14, GREM1, GSTCD, GTSE1, GYPC, H1-1, H1-2, H1-3, H1-4, H1-5, H2AC11, H2AC12, H2AC13, H2AC14, H2AC15, H2AC16, H2AC17, H2AC21, H2AC4, H2AC8, H2AX, H2AZ1, H2BC11, H2BC12, H2BC13, H2BC14, H2BC17, H2BC18, H2BC3, H2BC5, H2BC9, H3C1, H3C10, H3C11, H3C13, H3C15, H3C2, H3C3, H3C4, H3C7, H3C8, H4C1, H4C11, H4C12, H4C13, H4C14, H4C15, H4C2, H4C3, H4C4, H4C5, H4C8, H4C9, H6PD, HACD4, HADH, HASPIN, HAUS6, HELLS, HERC3, HERC6, HJURP, HLA-B, HLA-F, HMGB2, HMMR, HPD, HSD17B2, HSPA14, HSPA4L, HSPB8, ICAM1, ICMT, ID3, IFI27, IFIH1, IFIT1, IFIT2, IFIT3, IGFBP1, IGFBP4, IGFBP5, IL11, IL16, IL1R1, IL1RN, IL23A, IL31RA, IL32, IL33, IL7R, ILF3, INCENP, INHBA, INTS7, IPO9, IQGAP3, IRF1, ITGB3BP, ITGBL1, ITPR1, ITPRIP, JADE1, JADE2, JARID2, JPT1, KCNJ2, KCTD4, KDM7A, KIF11, KIF14, KIF15, KIF18A, KIF18B, KIF20A, KIF20B, KIF22, KIF23, KIF24, KIF2C, KIF4A, KIFC1, KITLG, KLF6, KLHL2, KLHL24, KNL1, KNTC1, KRT19, KRT23, LAMA1, LAPTM5, LBH, LBR, LIMK1, LIN9, LMNB1, LNPK, LRIG3, LRP8, LRR1, LRRCC1, LY6K, MAD2L1, MAFF, MAFK, MAMLD1, MAP2, MAP2K3, MAP3K8, MATN2, MBOAT1, MBOAT2, MCM10, MCM2, MCM3, MCM4, MCM5, MCM6, MCM7, MCM8, MCTP2, MCUB, ME3, MEDAG, MEF2D, MELK, MEST, METRNL, MFF, MFSD2A, MGME1, MIS18A, MIS18BP1, MKI67, MLLT11, MMP13, MMS22L, MND1, MNS1, MOK, MR1, MRE11, MSC, MSH2, MTBP, MTFR2, MTHFD1, MUC13, MX1, MX2, MXI1, MYBL2, MYLK, MYO19, NCAPG, NCAPG2, NCAPH, NCAPH2, NCOA7, NDC1, NDC80, NDE1, NDRG1, NEFM, NEIL3, NEMP1, NHLRC3, NIBAN1, NID2, NPTX2, NQO2, NR1D1, NR4A2, NREP, NRG1, NRM, NSD2, NSMCE4A, NTF3, NTM, NUAK2, NUF2, NUP107, NUP155, NUP43, NUP85, NUSAP1, OAS2, OAS3, OBI1, OGG1, ORAI3, ORC1, ORC6, OSBPL3, OSMR, OSR1, OTUD3, PALLD, PALM2AKAP2, PALMD, PAM, PAQR5, PARM1, PARP1, PARP12, PARP14, PARP2, PAWR, PBK, PBX1, PCBP3, PCLAF, PCNA, PDCD1LG2, PDE1C, PDE4B, PDE4D, PDE5A, PDE7B, PDK3, PDK4, PDLIM1, PDSS1, PER2, PER3, PFAS, PGF, PHF19, PID1, PIM2, PLA2G4A, PLCB4, PLCE1, PLCL2, PLEKHA2, PLEKHG4, PLK1, PLK2, PLK4, PLPP4, PLPPR2, PLXNA4, PM20D2, PMEPA1, PNPLA3, POLA1, POLA2, POLD3, POLE, POLE2, POLH, POLQ, POLR1E, PORCN, PPA1, PPARGC1A, PPP4R4, PRC1, PRDM1, PRELP, PREX1, PRIM1, PRIM2, PRPS1, PRPS2, PRR11, PRR16, PSIP1, PSMC3IP, PTCH1, PTGES, PTGS1, PTHLH, PTPN22, PTPRE, QPCTL, RAB27B, RACGAP1, RAD18, RAD51, RAD51AP1, RAD51C, RAD54B, RAD54L, RADX, RANBP1, RANGAP1, RAP1GDS1, RASD1, RASD2, RASL11A, RASSF8, RBBP8, RBL1, RCAN1, RCAN2, RCC2, RFC2, RFC3, RFC4, RFC5, RFWD3, RGS20, RGS4, RILPL2, RMI1, RNASEH2A, ROR1, RORA, RPA1, RPA3, RPL39L, RRAS2, RRM1, RRM2, RSAD2, RSPO2, RTKN2, RTP4, RUMY1, RUMY2, RUMY3, RUMY4, RUNX2, RUNX3, RXFP1, SACK1D, SAMD5, SAMD9L, SAMHD1, SAP30, SARAF, SASS6, SATB2, SCD, SCFD2, SCLT1, SCN3A, SCX, SDC1, SDC2, SERINC5, SERPINA9, SERTAD2, SFRP1, SFRP2, SFRP4, SGIP1, SGO1, SGO2, SH3PXD2A, SHCBP1, SIGMAR1, SIK2, SIX1, SKA1, SKA2, SKA3, SKP2, SLAMF9, SLC14A1, SLC16A4, SLC16A9, SLC19A1, SLC19A2, SLC1A1, SLC1A3, SLC22A4, SLC25A19, SLC25A24, SLC25A40, SLC29A1, SLC38A1, SLC3A2, SLC6A15, SLC6A6, SLC7A11, SLC7A14, SLC7A2, SLC7A5, SLC7A8, SLC9A9, SLF1, SLFN13, SMAD3, SMC1A, SMC2, SMC4, SMC6, SMOC1, SMOX, SNAI1, SNAI2, SNRPA, SNTB1, SNX33, SOX4, SOX5, SPAG5, SPATS2L, SPC24, SPC25, SPDL1, SPIN4, SRSF7, SSH1, ST6GALNAC4, STAT4, STIL, STING1, STMN1, STOM, STPG1, STXBP6, SUPT16H, SUSD6, SUV39H1, SUV39H2, SYNJ1, SYNPO, TACC3, TAGLN, TBC1D2, TCF19, TCP11L2, TENT5A, TFDP1, TFPI2, THSD4, THY1, TIFA, TIMELESS, TIPIN, TJP2, TK1, TLR2, TMEM106C, TMEM107, TMEM109, TMEM131L, TMEM158, TMEM91, TMEM97, TMPO, TMSB4X, TNFAIP2, TNFAIP3, TNFAIP8, TNFRSF11B, TNFSF13B, TOM1, TOP2A, TOPBP1, TOX, TPCN1, TPRA1, TPX2, TRAF1, TRAIP, TRIB2, TRIM59, TRIP13, TRMU, TRPA1, TRPV4, TSKU, TSPYL2, TTF2, TTK, TYMS, UACA, UBE2T, UBR7, UCP2, UHRF1, USP1, USP18, USP40, VGLL3, VRK1, WBP2, WDHD1, WDR76, WEE1, WIPI1, WNT5A, XAF1, XRCC2, XRCC3, XRCC4, YEATS4, YPEL3, YWHAH, ZEB2, ZGRF1, ZNF367, ZNF486, ZNF492, ZNF670, ZNF680, ZNF730, ZNF85, ZWILCH, ZWINT
Column: DataSheet1.xlsx-Eug50-reversed_genes-Gene_Symbol

Paper: PMC13557964 (part 1 of 2)
